Paper: PMC10175786 (part 1 of 3)
Source: Rummagene, which extracts columns of genes from supplementary tables. Genes are given as human symbols even where the study used another organism, and not in the table's order.

Column: Table2.XLSX-Sheet1-GSE9750
Caption: Click here for additional data file
Genes (1896): TUBAL3, CRNN, MTNR1A, SLK, GGT5, MPHOSPH9, NEFM, F13A1, JAM2, GABRA6, RAPGEF4, HLA-DQB2, NPTXR, TCF3, HNF4A, SOAT1, NCAPD3, SFTPD, RAB11A, EFNA3, JUNB, NDRG4, PODXL2, CDSN, AQP3, PELI1, MAP2K4, TF, AHNAK, KCNK7, UTRN, SLC39A14, SHARPIN, KRT14, GSTM3, POFUT1, EFS, EFEMP2, CLDN4, CYP4F12, TLE4, FETUB, P2RY1, DTX4, CEACAM6, WNT16, SLCO2A1, ECM1, ELMO2, LAMP2, TAC1, APOL2, FYCO1, SLPI, ODF2, HMGB3, MMP1, WARS1, ITM2A, ERCC6L, KIAA1614, LRP1B, RASAL2, TXNRD1, NCAPD2, TYK2, MTSS1, CA12, IL1RN, KPNA2, CABP5, PRSS3, BPGM, PCSK2, CRYL1, ETFDH, CTNNA2, EPS8L2, MELK, ASPM, TGM1, MREG, KLK6, ZWILCH, CYFIP2, USP2, MGA, SNTB1, KLK13, FAM204A, ZNF91, GAS7, TUBA1A, S100A7, TRAF3IP3, GMPS, CDH22, CELA3B, GPT, SLC20A1, MMP12, SLC49A3, MNAT1, LPCAT1, ARL4A, FIS1, DBF4, KRT16, KLK11, TCEAL2, RAI14, SNRK, HOXD12, GSDMD, CITED2, CH25H, MOCOS, DDX4, PENK, ACVRL1, STATH, GRIP2, HOXD13, UGT2A3, NME5, CORO7, CLTB, AMPH, CD9, ZFP36, TENM4, ALOXE3, SMPDL3B, NUP93, SLC5A12, TNFRSF12A, ZNF549, RGN, IGFBP3, FGF9, LPAR6, RARRES1, DDN, CRYAB, RASGRP1, CA10, NPR3, KIF2C, EEA1, SLC61A1, QPCT, ASPA, MCM10, VAMP8, HAL, CLEC10A, PTGER2, GZMM, ARPC1B, TPPP3, JUN, FGL2, RDH16, ADAM20, MAOB, TMPRSS11E, SHOX, HSPB7, CENPF, TYRO3, FOSL1, NUDT1, RBM34, DKK2, LIG1, TTK, OCLN, TMEM8B, TOLLIP, TIMM50, STARD13, APOL1, PLAGL1, CD1E, CD207, TOP3B, UBE2S, PTCH1, MROH7, POLA2, SLC24A3, SCN7A, PBK, DNAJB4, CD24, GUCY2C, GATB, SPRR1B, RAPGEFL1, DIRAS2, CCNA2, BEND5, MMP8, ALDH8A1, CXCR2, GALR3, SP4, EPHA1, SSBP2, CCL23, MAPRE2, S100B, APOC1, TARP, DLG2, HOXB13, MOXD1, TRHR, ALDH5A1, COLEC12, ZXDB, SERPINB3, PCDH8, PALLD, SLC5A1, MAG, SPRY2, B3GALT2, MEOX1, TSPYL1, TTN, CCND2, KATNBL1, SLC39A2, DSP, CLXN, THOC6, SELENOP, CXCL13, TRIM16, F13B, MUC7, EPB41L4A, DUSP14, ANXA1, GATM, KRT3, ARHGAP10, BNIP3, AIM2, GRAMD1C, ADAMTS20, ZXDC, SVEP1, CCN5, ATF3, NETO2, GK2, TM4SF1, KANK1, ALOX15B, PTPN21, GSTA4, ALB, SELE, SAMD9, FAS, PDK4, KRT19, WNT4, BICDL1, RACGAP1, MAP7, MN1, TIMELESS, OMD, MAF, IL4, ALDH3B2, CEACAM1, SEZ6L2, SPATA6, ETV2, GALNT2, IL2, KDR, SHCBP1, HOPX, ANXA9, S100A4, PAFAH1B3, NTF3, TOP2A, EMCN, GBP2, RIMS2, CDCA3, FGFR2, MISP, RYR3, LIPF, KRT75, COXFA4L2, TIPARP, RGCC, CLIP4, SLC14A1, SMYD5, CSRNP3, MUC5B, BTNL2, CBR3, SFN, TBX3, KCNN3, CEP15, TM7SF2, CD1C, PLCD1, DUSP2, TSPYL5, ACSM3, CCDC69, FHL1, RASSF8, GFOD2, PRRX2, KLK5, ERI3, PRIM1, MTHFD1, DPP4, JAK2, DHRS12, BUB1, IL36R, C7, DHRS1, LIAS, AR, ACAA2, CDS1, MRPL4, MYCL, SLC2A6, CLCA2, SLC12A6, CFD, CDC25B, LRRC20, GRIA4, LST1, LAMP5, CDK2, PDCD6IP, EML1, MYRIP, KLF6, SEMA3E, PMFBP1, CALML4, STEAP4, FBXO40, KRT13, COL17A1, STIL, EPS8L1, RHOBTB3, RFWD3, DSC2, TFAP2C, EVI2A, RAB27B, KLK7, PRDM1, NASP, JAM3, KCNJ3, RPS6KA6, CD244, OCA2, GABRA5, ICOSLG, PGBD5, TBL1Y, GCNT3, NT5E, GPR15, NDRG2, RNASE6, CNGA1, MYO6, PRKAR2B, CDC7, PPP1R15A, TP53I3, NMRK1, ZC2HC1A, CCND1, CBLN1, COL6A1, CEP72, MDFIC, GMNN, ZNF711, AREG, ATP13A3, PAGE4, NDC80, ECT2, BCL11B, ASAP3, ZMYND10, EGR1, TUBB2A, CRYBG2, PEG3, SPAG5, RNF170, PGRMC2, CYP3A7-CYP3A51P, PCDH1, SERPINB1, CCNB1, ASAH1, KCNC3, XYLT1, DGKB, CERS4, ENO2, ZNF254, KIF18A, CENPE, CTSL, DNAJC17, ITIH5, BMP4, PTPRD, CAMK2N1, KLF2, RIC3, LRRC17, SCGB1D1, DCHS1, ADRB2, S100A9, ARG2, PRKN, TPPP, F11, SEPTIN10, TJP1, BMP7, KCNJ15, FBXL7, PAQR4, PTGER4, UBE2O, VPREB1, CRISPLD2, FZD1, SPON1, CARD14, GPM6A, CCNB2, SLC10A2, XPNPEP2, PDE2A, DHFR, PLVAP, VPS53, NCLN, MYL3, TRAF3IP2, ITIH3, CDK5, ECM2, ACOT9, DUSP4, G6PC1, IVL, LMTK2, CLCNKB, TIPIN, SMC2, RNASE4, ITM2B, PLXNB1, METTL13, PHLDA1, GDPD3, PCYOX1, ZNF85, ABI3BP, CATSPERG, EPHA2, SLC16A7, RND3, DLGAP5, ISL1, RRM2, CCSER2, KLK10, SCGB1D2, NR0B1, PLD1, FGF13, GUSB, CSTA, CENPN, EXOSC2, CHRD, GAB2, EVC, GINS4, FN3K, MAGI2, RHOB, BCL10, STON1, PAIP2B, RCBTB2, FAM131B, CCL2, CLEC1B, KCNMA1, ZNF350, CCR6, RORA, ADAMTS5, TAF13, OSR2, IER3, H2AP, DSG3, ZNF214, CAMSAP1, TSGA10, C1orf21, ZNF43, FZD10, PCDHGA9, PLA2G3, EEIG1, BDKRB2, SLC15A3, DAAM1, ZC4H2, ALOX12B, NDN, GPNMB, PHLDA2, ZFHX4, FOXD1, FAM114A1, CKM, FBXO5, CWH43, KRT1, SYPL1, TAAR5, NAV3, OIP5, ASIC2, NVL, HSPB1, EREG, CYP4B1, ITGA8, SCNN1G, FOXM1, NCAPG2, HMGCR, KLRD1, MAGEH1, NYNRIN, BTBD2, PDZD7, NMU, NEUROG1, TPM3, TRIM29, SLC29A2, GREM1, TTC9, TPSAB1, CRIP2, CLIP1, NCK2, MCM3, IL18, MAPK10, TOPBP1, STX11, KIF23, LRFN4, SLC35G2, PTK6, NEUROD6, PITX1, CIDEA, ELOVL4, CYLC1, CAST, P2RX7, PCDHB11, CYP2J2, NBEAL2, UPK1A, OR7A10, ANO10, FANCI, COBLL1, HMGCS1, HTR2B, PGGT1B, CCR9, MUC1, ACAA1, MAL, SLCO1B1, PTK2, CD177, MINDY1, GALNT10, GPM6B, PLPPR3, LOC728392, SLIT2, ENDOU, F10, ABHD6, CLSTN3, SIM1, ZCCHC24, RNF11, POLE, DOK3, ACSM5, KLF10, ABI1, CXCL2, ZBED2, CASP1, HPSE, ZNF223, OR12D3, ESRP1, CA3, SH3GL3, VN1R1, PRMT8, EGR2, NCAPH, TRAF4, EPN3, BST2, CCHCR1, BLZF1, FUT3, AURKA, CCNE1, KRT4, EYA1, ZFYVE21, LMAN1L, RNH1, CRX, MTHFD2, CENPM, CBFA2T3, IGF1, ITPR2, NPAP1, LGALS13, NFASC, SIAH2, ZNF529, ZNF93, CLEC1A, BHMT, PHYHIP, MICAL1, PYY, MUC16, ADA2, MFAP4, TRHDE, PLN, COX7A1, PTPN13, MYL10, ID4, FGFR3, CPEB3, EIF4E, APOD, DPP3, EPHB6, RNF39, ESRRB, MSLN, ACOX2, TRAIP, AKR1B10, ZNF528, DOCK9, DUOX1, OPCML, ALDH2, CFB, ZNF586, PDZK1IP1, MYL5, ACP3, TRDMT1, PPP2R5A, AADAC, MXI1, TOM1L2, ZNF471, CDX4, MAP2, SEL1L3, NUCB2, KRT10, SNTG1, CALML5, LAPTM4B, PRDM2, EHMT2, BSPRY, ADGRB3, NXPE4, KRT32, INHBA, PLXNA1, GNA15, SLC16A1, TNS1, MAD2L1, ME1, ITGA3, FABP3, BCAS1, ARSF, GSN, MUC3B, PAX6, IFNA10, FCER1A, ALDH1A1, UPP1, VAV3, A1CF, MFSD12, GRIK1, SMAGP, GREB1, GEM, VAT1, MNX1, ZNF671, SPINK2, AFDN, CDKL5, ZWINT, NALF1, CYRIA, PIK3R3, DSG2, GPR22, DNM3, EPHA3, MAGEL2, ZNF385D, PKNOX2, RIT2, PIK3R1, LGALS3, NEK2, EFNB2, HYAL1, PITX2, SERPINB8, CMAS, SLC52A1, GLDC, SMC1A, SLC11A2, RASSF2, GFRA2, SPRR2B, SEMA4A, DCLK1, MDK, CYP2C18, CDC20, TACSTD2, SERINC5, ANK2, PAX9, MPZ, SERPINH1, ATP13A2, AMACR, KCNA2, CHST2, ACP5, ZNF675, SNX19, GJA1, PPL, TACC3, LRRFIP2, EPB41, CLK1, FN1, PRC1, SCRN3, AKR1B1, SBNO2, NAGK, HLF, CARF, GPR19, SYCP2, AGTR1, LONRF1, MYH1, HTRA2, XYLT2, ARL4C, ZNF813, ARL15, ANGPTL7, TLR8, ZNF134, MGST2, GRK1, FHOD3, ICA1, OR7E24, GUCA1B, ATOH1, IRS1, IL1A, GRIA2, CXCL8, TRIM13, MMP7, PGR, SALL1, ZFP2, RBP3, RGS20, GNG11, ZNF257, PDE6C, EDN3, VWA5A, DACH1, GSPT2, RRAGD, MAP3K8, IMPG1, OPN1SW, SPRY1, PDZRN4, CASQ2, ENOX1, PRSS21, AGRN, DSC3, CXCL12, H2AX, ARHGEF6, TP63, CXCL14, CLDN8, DUSP7, ZFPM2, LAMTOR3, KRCC1, TMEM45A, CDR2L, FAM149B1, RHBG, RPS6KA1, TMEM35A, PLEKHM1, HEPH, MALL, NAP1L2, ANK3, WNT1, ANO1, ASXL3, MAN1A1, PLBD1, DBN1, PPP1R26, COA7, ASTN1, ZFP36L2, HLA-DPB1, MT1M, ZNF253, PPP1R7, PNLIP, KIF15, POU4F2, ZNF132, SLCO1A2, CD8A, SERPINF1, SPRR3, LRP10, EPB41L3, AK5, PDGFRB, KRT84, MT1E, CYP2B6, PCDH9, ATP6V1D, SPP1, EFHC2, WNT5A, EIF2AK2, PSMC3IP, STN1, ITPR1, MCM6, KRT15, MYC, WASF3, CCL18, ACOX3, PYGM, MMP15, NOD2, ZNF493, VIP, ARHGEF26, CSDC2, CPPED1, STX17, SGCG, CAMP, DTL, RNASEH2A, SPART, FLG, DLX5, GUCY1A1, TGM5, WWTR1, ANKRD6, UST, CD36, SYNGR1, LCN2, IHH, IL1R2, FEN1, VSNL1, SLC9A1, FAM110B, CRISP2, PCLAF, ZBTB7C, CD69, TNFRSF11A, DYNLT3, SCEL, PSG2, TCF4, FAM8A1, XCL1, PITPNA, ACD, TLR3, PTPRZ1, SOWAHC, CCN6, TUFT1, ZNF135, POLA1, KRT2, ENDOD1, IPPK, TRPC6, SCNN1A, SIPA1L1, NPAS1, NPR2, ARMCX1, MAP3K1, TMEM144, BUB1B, NUSAP1, PTH, DNAJB1, CD4, CHL1, ROR1, CDA, GLTP, DUSP5, H2BC13, RSRC1, RNF128, CROT, N4BP3, HLA-DQB1, DSCC1, ANKRD46, COMMD8, DYNLL1, PTPRN, OLFML3, TST, OR6A2, CPEB1, SERPINB5, CYTL1, EPCAM, MFSD6, MAPK13, COL21A1, TPSB2, KRT7, PTGDS, PLK4, GINS2, DBI, ATP4A, KRT33B, SLC7A8, GPR45, SMPD2, NDP, RPL39L, FBLN1, AFM, RHAG, CDCA8, CEACAM5, TGFBR3, CNTN5, ARHGEF28, CEP55, CASZ1, IRX4, GSTM1, IRAG2, CXCL3, KCNAB1, HIGD1A, TTC22, HMGB2, KRT33A, TSPAN7, SH3BGRL, TLR7, SLC19A2, MFSD1, CHRNA9, ABCB1, SPAG16, GYS2, CDH13, TMEM238L, SULT1E1, YPEL5, TTI1, AGXT, CDC25C, DES, CIRBP, SLC8B1, ZNF442, FAM124B, LMO3, DSG1, RAB25, TP53AIP1, DUSP22, NQO1, CILP, ARC, DKK4, WSCD2, DPT, MT4, EHF, VENTX, SFRP1, VAC14, VPS4B, CCDC186, CDC45, ADRA2A, CDC14A, STX12, NPHS2, OLFML1, AOC3, DIRAS3, CRYZ, SMPX, GAN, SPTBN2, TPM2, CTNNBIP1, PDE5A, MAFB, CORIN, CRHBP, FRS2, IFI44L, PGLYRP4, PNLIPRP1, CKS2, SERPINB2, WIF1, AOX1, KRI1, FAM162A, MAML3, GZMA, KIF20A, CKMT2, DHTKD1, SNCB, CCDC6, SCP2, OGN, SOSTDC1, TRIP13, MCM2, CTSK, ISOC1, KLK3, ENTPD6, SDC2, LUZP2, AURKC, WNT2B, KLK8, GPR183, BRAP, BCL2, TSPAN1, SPINK5, MEST, FGFBP1, ALDH3A2, BHLHE40, SMARCD3, ZNF516, CSRP2, NCOA2, LY6D, BRIP1, MAPK8IP1, SLC30A4, SLC22A3, GCG, TMEM100, GAL3ST4, FGF7, PALMD, GOLM1, HPSE2, IFI6, CPED1, CD1A, EDA2R, LONP1, NOVA1, CPQ, DDX3Y, SLC4A2, PEX3, CYP3A5, CXCR3, SCNN1B, PNMA2, MKI67, EXPH5, ADGRV1, STMN2, S100A8, SLC18A2, CALML3, PPP1R3C, FRZB, ERF, B3GALT4, PLK2, DEPTOR, AQP1, TYMS, EPHX2, HBP1, TGM3, NPY1R, MMRN1, RPA4, SATB2, ATP10B, PKP3, SPAG4, SLC6A20, CELSR3, CRYBG3, NEMP1, NBEA, KRT76, PGGHG, WRAP73, CHKA, CD2, TEF, SCN11A, HOXC6, FOSB, SLC6A8, NLRX1, MAGOHB, DNA2, PCNA, PPARGC1A, RGS11, MYBL2, AVPR1B, RFC4, USP18, CDHR1, RYR1, RASAL1, PLPP2, CRABP2, GINS1, RGS1, MEIS2, PYGO1, LMNB1, CD34, FXYD1, TMEM9B, FAM107A, BARX2, FGF22, GZMK, IL1R1, FBXW10B, MSMO1, NSG1, ANO3, FGF14, MASP1, RXFP3, HPRT1, TCIRG1, PTPRC, GIPC2, RMI1, LCE2B, ENTPD3, SLC37A1, SHC3, FADS2, GAMT, FBXO3, OTUB2, LAMA2, ARMCX2, ACKR1, SNX16, EZH2, TPX2, KIF14, AURKB, FOS, PCP4, NRN1, PLA2G2E, STMN1, SERPINI1, MXD1, OR11A1, HSPB8, TCF21, LSM4, LRRC31, IL7, ECHDC3, OSBPL1A, UBE2C, ESRRG, LAD1, HELLS, RCAN2, CA6, CLGN, HSD17B1, DUOX2, SETDB1, HPGD, IER2, PKP1, FAM186A, DNAJB6, LHFPL6, PGM5, FRMD4B, ACSM1, NCAPG, NME3, PRL, EPHX3, ABCA12, KNTC1, P2RY14, SNX10, CELSR2, MRE11, NHERF4, ZSCAN18, BTC, TPM4, RPL10A, TRPM1, MAST4, GJB5, FABP5, ALDH9A1, TIMM8B, SLC8A2, FKBP1B, HRH4, ALLC, MEGF9, LANCL1, KANSL1L, CHAF1B, TMEM132A, AFF4, TVP23B, ATAD2, CLIC3, THSD4, HMGCS2, IGF2BP3, RAD51, FOXF1, AGO4, IGFBP5, DONSON, RIMBP2, USP46, PERP, ALDH4A1, SERPINB13, ZNF415, KLKB1, NAALADL1, CPVL, KRT8, ZEB2, MYL2, KIF4A, POU4F3, DEFB1, TGFBI, NDOR1, DOK4, DRP2, CPA3, LMO2, NUP155, ACSL1, PSCA, DPYS, TMEM106C, NTRK2, MYOZ2, PRRX1, VSTM4, USP27X, MGLL, NIPAL2, TMOD3, DHX35, ARHGEF10L, GPX3, GADD45B, GPRASP1, S100G, TTC39A, SFRP4, DDIT4, ANGPTL8, FZD2, VAMP5, SPARCL1, SKP2, TIAM1, NUP210, COMMD10, SLITRK5, LGR4, HDAC11, LMBRD1, NHERF1, ESR1, CCNG2, AQP4, ADGRF5, VAV2, MAB21L4, BMP2K, RASL12, CLPB, MAPKBP1, PDLIM2, TSPAN2, FAM135A, FKBP5, RIBC2, YKT6, GATA6, ASF1B, SH3BP5, SYNGR3, LMOD1, FOXRED2, P2RX5, KCNA4, CYP2C8, UBE2E1, ZNF423, SAC3D1, LDB2, HSPG2, UFL1, DST, BCL11A, PROS1, CAVIN2, ORC6, MAPK3, VWF, SCCPDH, PCSK5, PARD6B, DPPA4, GALR1, KRT81, CDK5R1, PLPP1, PLAC8, CRCT1, DMXL1, NLGN1, SUSD4, CDT1, NR3C2, DNMT1, ARHGAP6, SC5D, TRPS1, SEMA5A, ELF5, KLK12, PLSCR1, RORB, RGS5, F9, CAD, HCRT, MAFF, ABCA6, GUCY2D, AASS, ADAM8, RLIG1, GOLGA6A, KLF4, LRRTM4, GLUL, TNNT3, ARG1, S100A12, SPACA9, SLCO4C1, ACSS3, TBC1D19, PDZD2, PTTG1, SIX1, GAB1, PPFIBP2, FANCA, KCNB2, EGR3, RANBP9, APOBEC3B, SLC16A6, AMBP, WT1, MAPK12, SLC6A1, TMPO, HLA-DRA, CSTB, FUT6, ZNF117, SIRT6, SLC31A2, SLC13A4, HSPA4L, KRT18, RIOK3, CDKN3, PLK1, CST6, NAP1L3, RUNDC3B, ECHDC2, IMPA2, KCNJ8, KLF8, RAD21L1, RNF125, LTB4R, SASH1, CDH3, MANSC1, KLHL41, CDKL1, RAI2, EXOG, KIF11, DEGS1, SDC1, NNAT, CENPI, ABCA8, TMT1A, IMPG2, PDGFRA, IGFBP2, RAD51AP1, LY6G6C, ZNF329, GHR, ZNF750, GNAL, PLEKHA5, KCTD17, PTPRN2, RPE65, ATP1A2, E2F8, ZNF185, NUP62, CDKN2C, BIRC5, QTRT1, DUSP1, KCNV1, IL25, HBEGF, CD320, TSC22D3, SMPDL3A, SYT17, PER2, CYP7B1, JUP, MADCAM1, CTSZ, CLN6, ELL2, MEF2C, AVPR1A, UMOD, LDLR, DCN, MEIS1, SETMAR, ZNF580, PLOD2, HAAO, CNPY3, OCM2, CYP39A1, PLAG1, CYP3A43, FBLN2, CAPN7, NAALAD2, ZDHHC3, THSD7A, SMS, SPRR1A, SOCS6, GCNT4, DGKE, ZNF107, SLC25A15, EXO1, UNC93A, FUT8, TMPRSS11D, CYP11A1, IL12RB2, SSPN, DNASE1L3, ZNF613, DKK3, YOD1, DOCK10, POF1B, ITGBL1, ATXN3L, SGMS1, ZNF492, HMGN5, CYP2C9, MCM7, GRIN2A, CMKLR2, ARL4D, RFX2, GDF15, PIM1, CEACAM7, ELP6, RHCG, PAQR5, SLIT3, CUL3, LDOC1, LYVE1, ATP10D, LYPD3, KCNH1, ENTREP1, CXCL1, IL3RA, KIF18B, POLR1F, GSG1, KAT2B, THBD, DHRS9, IDO1, ZBTB16, TOB1, RPA3, SLC38A1, CMA1, ANGPT4, ATP8A1, ALDOC, HLTF, HIBCH, IL36RN, FAM76A, CD1B, KAZN, HSPB2, PLP1, DSCAM, NEBL, AZU1, SLURP1, DCTPP1, TNNT1, BLNK, MICB, SATB1, BCHE, CCNE2, MCHR1, TMEM254, ENTREP3, CLIC2, EDN2, CD55, SLC38A4, FANCG, IL36A, COTL1, KRT83, MEOX2, ADAMTS1, STAR, NRG2, CALCRL, BBOX1, UBL3, IL20RA, PLXDC2, CCDC28B, OR2F1, NUP62CL, PRSS2, DRD1, PLAAT3, PDE1A, TMEM97, FIRRM, CHMP2B, PCDHGA3, CDC25A, FTH1, CD44, NLGN4X, TSPAN15, XRCC3, CDKN2A, ITGA1, C3, TACC2, CCL16, KRT6A, FRY, HOMER2, TSPO, RAD54L, TOM1, CCDC70, ALOX12, CSF1R, GULP1, ELOVL6, CA9, P3H4, RBM41, EIF4EBP1, TUBA4A, SELP, EVPL, SIT1, SEC14L3, EDNRA, FMO2, PGAP4, EPO, GOLGA4, EPHB3, FBXL5, SOX17, NLRP1, CD52, GSTM2, DIPK2B, RECQL4, COL9A1, CAB39L, GFRA3, DGKD, KRT5, STK32B, HJURP, SGK1, ARHGAP4, FLRT3, NDEL1, OVOL1, AHNAK2, CEL, TSG101, SLC27A6, GPR4, SULT2B1, PTGIS, RAB5A, KLRB1, BEX4, OLFM4, SDHA, MARCKSL1, IL9, COL8A1, HNMT, ZNF430, EMP1, SLITRK3, PI3, SIRPB1, FLVCR2, ORC1, CDH19, PID1, LGALSL, STK38L, MOS, POLD1, PAMR1, CLDN17, KRT36, CALM1, MPZL2, ERCC2, CX3CR1, GDAP1L1, ZNF682, CYP2C19, KIFC1, ISG15, CKS1B, KIF1C, RFC3, RAB11FIP1, SLC6A4, CLCA4, MLF1, ANGPTL2, HPGDS, SPDL1, ZNF273, GPX5, DIO2, ALOX5AP, CACNA2D3, DSC1, CDH1, MCM5, KL, HEBP2, SMC4, TPD52L1, JPH3, ALDH7A1, PDGFD, ZNF426, ZFP36L1, SSX2B, RAB38, TK1, CELF2, EMC9, PLPP3, ABCA5, SMAD7, MYLK3, HMOX1, ILRUN, CLN8, SCUBE2, ABLIM1, STUM, CLCN3, PGAP6, TEAD4, IPO9, DIAPH2, CCNF, COL14A1, TMEM40, KCTD9, DDAH2, C1orf116, SERPINB4, IL11, USH2A, MCM4, KRT6B, C2CD2L, ZNF334, SRPX, S100A14, DPP6, GAGE1, CDC6, FCGBP, CDK1, CDY1, THBS2, PDZRN3, C1D, LRRC8D, KCTD15, BTG2, CEBPA, P2RY2, EDNRB, CRISP3, GSTM5

Column: Table2.XLSX-Sheet1-GSE7410
Caption: Click here for additional data file
Genes (1708): PTPRB, HS3ST5, PABPC4L, TRPM3, ZNF214, TP63, SFRP1, CREB3L2, PLN, CYP46A1, CYRIB, OR8D2, LIPF, ACTN2, PHOX2B, VEGFA, GNAO1, BTD, CCDC80, RCCD1, LY6K, RIPK4, NEFH, FXYD1, C3orf18, KCNIP3, RAPGEF4, DYNLT2, LRRC4C, TLL1, PCLAF, PDK4, SMIM43, DUSP8, RBM23, KLHDC4, ZNF587, CDH19, S100A11, RALGAPA1, GXYLT1, RAB28, ANXA3, DNAH5, GPR173, KDF1, CLEC1A, BCL2L12, C11orf86, SLC22A8, DSN1, HRK, S100A2, FGFR2, MFAP4, TCEANC2, SLC16A3, LRP8, SMC4, C16orf89, SYNPO2, SCAMP1, GMNN, TNFRSF12A, OGG1, CALHM6, FANCD2, RELB, PCDHB13, CLEC2B, CACNA1G, SKA1, LAMA3, NUSAP1, FGFR1, APOM, TEK, PTPRC, ORAI2, TGM4, DIAPH1, MYH11, GABRD, MX1, SPTBN5, SAXO1, KRTAP7-1, CPS1, FBXL22, CHRM3, PIF1, GDPD1, SIRPD, KRT7, CENPQ, CNTLN, MICAL3, TRH, EPDR1, ZNF586, COL10A1, KRT38, DNAH12, RPE65, SPON1, GCLM, LGALS1, SFTPA2, SYCP2, RHPN1, CNNM1, POLR1G, GABRA4, CBY2, KIF20A, CYYR1, NFIC, CD86, UBL3, FERD3L, TPRG1, TRIM59, ZNF165, LRRC7, CENPW, UACA, CKS2, PIK3R6, FBN2, ACOT7, ERVW-1, CDH2, PDLIM5, CAPN11, RBPMS, CARNMT1, ESR2, GUCA1C, DBNDD1, SH3BP5, PCSK6, TECTA, EMCN, PLA2G7, TLCD2, TRHDE, NBL1, CHST11, TCEAL6, BEST3, ATP1B2, HTR6, NFKBIE, PCDH11Y, SPACA5, MMP16, ADCY4, EPHB6, HES2, DKK3, GRHL2, PLPP7, KLHDC7B, ROBO4, PDE2A, KCNIP2, LIN9, TRAF3, DKK2, LPAR1, IRF7, CDH13, SSR1, ICAM1, CCL3, CREB3L3, CGAS, ATP2B2, ABRA, ALG3, GDF15, GPR87, BNC1, MBNL2, GJC1, JAM2, RAD51AP1, GPR68, PNMT, IL36G, SGO1, TNFRSF11B, GDPD4, ABRAXAS1, AICDA, PPP1R9A, H2BC15, CD19, ISG15, OGN, FAM9C, POFUT1, SLC17A1, LRTOMT, G0S2, ZNF585A, APOL6, IDH2, COL6A2, POLR2H, BMERB1, ANGPTL1, CHRNA9, PXDN, CXCL14, SLIT3, PCNA, CENPU, PIP5K1B, STK17A, SPI1, KIF18A, REG3G, LTF, FGF7, SOX1, CFHR4, MEAK7, SP5, CHRM2, CAPN8, TAS2R43, RCAN2, THNSL2, FAM81A, GTF3C2, LAD1, TMPRSS11B, TRDMT1, HOXA13, CPSF3, ITGA3, PTTG2, NCAM2, KCTD17, AR, ALOX12, SUN3, DDIT4, TIGAR, CDKN2D, LCE3D, FYB1, LIFR, GRAP2, KNSTRN, USP18, ALYREF, GPRASP1, EPX, ADA, H2BC9, NCAPG, KNDC1, HIGD1A, STXBP5, IGLL5, RIGI, SPP1, IRX2, E2F2, TPH2, SCTR, EFNA1, FZD6, CDX4, ISG20, PHLDA2, JAZF1, PTPRS, CSN1S1, EGLN3, ZSCAN18, KCNB1, SPRR3, MGAT3, ULK2, CYP3A43, GART, SALL2, MYO3A, BMP1, HOGA1, HS6ST1, MAS1, AGT, ACADL, PDE6G, CCNO, NCAPH, DENND4C, PPM1K, CHIT1, IGF1, SOCS2, SYT15, PDE8B, ZNF101, HYDIN, FAM199X, SNRPA1, TTK, RNF150, THRA, MYL1, RMI1, UGT2B7, VIT, MITF, AMOT, FGF18, MTHFD2, EPM2A, DDR1, DQX1, HS6ST2, SYNC, SNX19, KLRC4, TCEAL5, LGI4, IFI44, FOXP4, DLGAP2, TUBB3, P2RX7, SLITRK4, SLC6A6, ATAT1, ZSCAN21, AMMECR1L, COL1A2, HMMR, CARNS1, UBE2T, EFHB, OASL, RIMBP3, SPINK5, GLRB, BTNL9, CCT5, PKDCC, FAM234B, PRIM1, PSMB2, TMEM198, UGT2A3, RFC4, SSC5D, COX4I2, HMGB2, SLC7A9, ST6GALNAC3, STAG3, SACK1D, CFD, H4C11, RDH10, PRKAR2A, PHF23, SOD2, RIPOR3, VCPIP1, IFNA14, DLL4, WDHD1, PTGIS, HOXD13, GJA1, GABRQ, SERBP1, IRAG1, KNL1, DIPK2B, PI16, SLC51B, NEMP1, SERPINA11, GNLY, MTBP, TRO, TMIGD3, TEX12, SHISA6, PFKFB3, KDM4D, H2AZ1, DTNA, FOXL2, H2BC14, NDUFAF7, FOXM1, KIF18B, IL11, CXCL10, ATP8B3, ZNF311, SOBP, RASL12, PPP1R14A, ETNK1, PAPPA, APP, PKMYT1, GBP5, JPT1, SPHKAP, CIITA, ZNF711, TMPO, ECSCR, ERBB3, KCNS2, SNX21, HLA-B, ASPA, EDARADD, TIMELESS, ARHGEF10, HELLS, VSTM4, SYNRG, DUSP18, CD247, SLAMF8, SELENOI, SCN2B, PCDHGC3, GALNT14, EPSTI1, SULF1, CRCT1, TNS4, RIC8B, CEP295, PLPPR2, E2F1, TMEM231, B2M, PROSER2, SACS, CYBRD1, REG3A, GARNL3, PLB1, TM4SF5, OR2T8, CDCA8, KCNN1, TAF4B, DPYSL5, BAAT, P2RY14, FOXJ1, CCN1, UBE2S, ENDOU, CLIC3, SLC2A6, CRYAB, ZNF772, FEN1, RORC, NEK2, ZNF516, GPR20, PDLIM7, KLC1, KLK6, SCUBE2, WDR27, NCAPG2, IL2RA, SYT10, ADGRF5, SLAMF7, CD79B, TFEC, GPRC5B, PSMB3, FOXA1, CCN2, CDCA2, COL14A1, ZNF473, RSPO1, LHX5, HSPB2, GBP4, PDXK, MOCOS, CNN1, KLHL6, SLC6A2, PARP1, CFC1, ELOA2, HCN1, HAUS8, IER5, AOC3, TMEM135, SLC12A3, SPEF2, SLC34A2, SMOC2, CAVIN2, MGAM, GSTP1, CYP2C9, RAD51, PBK, OR51E2, SATB2, OLR1, LYPD2, GABRA2, INSM2, CAVIN3, MYL3, IGK, ADIRF, SPICE1, UPK1B, PCDHGB2, MRAP2, ASRGL1, RAI2, RS1, PIGS, DTL, TF, RADIL, EXO1, CD34, ADH1A, ZBTB40, MATN3, PGK1, TRIM36, ZNF346, TYMP, CFAP299, NOSTRIN, NUDT21, TMEM26, KRT1, MYO7B, ARHGAP28, SLURP1, HNRNPM, SNX5, DDX17, SLC38A3, KPNA2, HLA-G, NACAD, PHF19, CLDN5, TAP1, UNC5C, SPC25, ATAD2, LY6G6F, KIF1A, NUDCD3, IFT46, RASGRP1, CKMT2, PLSCR1, DCN, SMAD9, COG6, CGNL1, RGN, FAM20C, EPS8, BCHE, ZNF44, DGKB, COQ2, MX2, HOATZ, SH3PXD2A, FAM81B, CYBB, DMBX1, ASCL1, PTGER3, EDN3, ZNF177, DOK1, TCL1A, PDLIM2, ZFP14, NUP62, KCNIP4, FOXD1, FBXL7, H1-3, GZMB, PMEPA1, CTAG1A, DONSON, S1PR3, SLC25A42, BICC1, DPT, BCKDHB, S1PR1, ENPP1, ZFPM2, ART4, HSPA12B, ZNF90, DDIT4L, DIXDC1, SLC16A9, MCM6, DPYSL4, CTXND1, NOP9, PDE9A, TIPIN, NUDT10, DENND1C, RTN1, CXCL8, EPB41L5, GP1BB, POLR3A, NETO2, BAG2, SPART, MTHFS, PID1, DHCR24, E2F3, LRFN5, DHFR, CPXM2, GRIN2A, HENMT1, ZNF491, SMIM22, OR1N2, BEND6, CDH22, FAM107A, TMPRSS11F, SH3GL2, SLC7A14, PCP4, BUB1, ABCA6, WFIKKN1, RPS4Y2, REN, CTSZ, RBP1, AQP1, MUC5B, COL6A3, APEH, RARRES1, TSPYL6, CT55, NCKAP1, KICS2, MMAB, PDCD11, ERAP2, TYMS, RSPO2, LENEP, HLA-C, MEGF8, CCDC81, IDO1, TCIM, SCG3, GRP, IL17D, FBXO27, TMPRSS4, SBSPON, SPINT2, LILRB3, IFI30, SCARA5, PBX1, BMAL2, DPEP1, HEXA, SERP2, PSMD12, DEPDC1, SLC19A3, H2AC25, PHF21B, EZH2, SLC25A5, GRIA2, CDKN2A, CADPS, EDNRA, FXYD3, PAX2, CIMIP4, MELK, SLC28A1, HBE1, GRIP2, MYOT, CDKN3, IFI16, ITGBL1, ABCC5, EBF1, OSR2, POLE2, F2, CHCT1, DAG1, MS4A6E, PGR, SSX7, MMP1, CPO, ELF4, AGER, KLHL17, MLF1, AGO4, PLK1, SRPK1, PSMB9, NANP, ARK2C, EFHD2, TPD52L1, KIF23, CAPN3, SCGB1D2, ZXDC, LCP1, GDF7, DKK4, LYZ, GPER1, TMOD1, SLIT2, KRT17, LMO3, PIK3C2G, SULT1E1, ZRANB3, KRT19, PSME2, DAPK1, FRAS1, CDC7, CACNA1C, GPRASP2, KRT37, KCNMA1, PIK3R1, NRXN3, H2AC20, FOXE1, AMIGO1, GRIA3, BTBD18, CCDC42, CDC6, SH2D5, EPPK1, TPM3, EBP, JAK3, TAGLN, CASP2, CCL23, DES, ZNF239, SPOCD1, MEOX2, AIM2, ABL1, CCT8L2, EZR, LAMP3, CA8, MXD1, COX7A1, NDP, SARDH, RBM45, RASSF4, ACE, HLA-A, TIE1, LTBP2, CRNN, BCL3, HTN3, INAVA, MYH1, CEP170, BLM, HTR1F, PIGR, BMPER, CDCA5, VAT1L, KIF15, CEP55, ATP13A3, ZC3H12D, FRRS1, UCP2, CD53, KIF11, ROR1, ENO1, TPCN1, RAD54L, MAGEH1, KRT8, IGDCC4, MAGOH, CA5B, LAMB3, ASIC2, MYRIP, NF2, CFAP251, MSH2, PCDHGA3, EMX2, CRYGS, ARHGDIG, PTPRN2, KIAA1755, DBF4, ZNG1E, NTNG1, PRUNE1, CYP2A7, PAMR1, NR0B1, ATOH8, CPQ, FANCA, ABCC8, FDCSP, DNAJB2, GREM2, PGM5, SLC9B1, LILRA5, MC1R, ARHGAP6, SECISBP2L, METTL21C, CNTN2, RERGL, ITGA9, FCGR3A, TPCN2, FOCAD, FXYD6, IL32, ELF3, SEH1L, DSC3, LMNB2, NCF2, FBXO22, MAGOHB, CELA1, PDGFRB, PTN, CKAP2, PLEKHB1, LAPTM5, SELENOP, GPCPD1, CFAP95, ANKRD35, FCGR3B, SEMA6D, GABRB3, SCUBE1, TSPYL1, MAP2, THSD4, DNAH14, IFI44L, HCAR3, ZCCHC3, GLDN, ABCG2, CASP8, UCK2, RDH12, CA3, DKK1, C1QL2, BARHL1, ASPM, CRIPTO, CEMIP, TACSTD2, CYP1A1, NECTIN3, INHBA, RHOF, ADAMTS19, MYL9, APOC1, SFTA2, FAM228A, LEMD1, SERPINB5, POPDC2, XYLT1, H1-4, EFHC1, SRY, MCM2, AP1S2, ZNF396, SERPIND1, DSPP, SMIM10L2B, GRPR, STK32B, CXCL11, DNAH1, POU3F1, TUBB1, IL4I1, CCNB1, CHAF1B, H2AC7, GBP1, C8orf33, RBL1, UBXN10, ADD2, EVC2, TRUB1, DENND2A, NUTM1, TIMP3, FRMPD4, PDE1A, PDZK1IP1, LRCH2, PXK, ROPN1, SCARF2, CPNE6, FAM227B, TST, IL6, COL3A1, HP, ZNF445, ARSI, GASK1A, RBBP5, CRISP3, IL21R, KIAA0408, CCDC150, SGTB, TMSB4Y, CD96, CKB, ADAM22, PRSS23, LRCH3, BAIAP2L2, OLFML1, KRTDAP, NPVF, HMGB3, BATF, DRC9, PDZD4, SH2D3C, PCK2, RUNDC3B, HPGDS, GNB4, KYNU, ITGA11, SNX10, DACH1, UBD, PPP1R3C, RRM1, PDE11A, FGFRL1, RPRM, UNC45B, SECTM1, CPB1, GLIPR1L2, GSTM4, IQCN, ATP1A2, ESM1, ZNF414, TGFBR3, FILIP1L, RSAD2, PCOLCE2, OR2H2, NR2F1, ANO4, POU3F4, TRMT9B, CENPA, RRM2, ACTB, CD248, RCOR1, ZNF439, CDH5, ETV7, CTSS, TUBB2B, BRI3BP, MAD2L1, H1-2, RAB5IF, B3GNT3, UHRF1, ATP6V1C2, UPK2, REV3L, NOLC1, OLFML3, PRICKLE2, THSD7A, CCL25, GLDC, LYG2, TCEAL3, FANCI, H2AC21, NPW, RBM24, SSPN, USP51, CPED1, LRRC73, LONRF2, MMP3, SLC17A8, E2F7, ZNF521, ATF2, BTC, CHRDL2, STAB1, BMP6, HDX, ZNF570, ACTA2, MYLK, ATP8A2, IGFBP6, SEMA6A, GATA4, SRPX, KCNB2, LGALS8, GREB1, CHEK1, SPARCL1, F10, ID4, TRPC1, CDKN2B, TMEM132A, PATJ, FABP12, HAND2, CXorf65, ACTL6A, GPM6A, LDHA, HIF3A, RTN4RL1, TUFT1, SNTG2, CRYBA2, FBLN1, APOL1, TMPRSS6, CENPE, DDX39A, ABHD17C, SPATS1, NR3C2, FOXA2, DENND4A, KCNQ4, GNAZ, NMI, INSYN1, NT5E, NMB, TMEM132B, STMN1, RECQL4, THOC3, ZNF257, GABPB1, ENTREP1, FZD4, RBMS3, C1QTNF7, SAT1, WARS1, CXCL9, TK1, DENND1A, CXCL1, CENPF, NBEA, NR2F2, TMTC1, MRPL47, PRKCE, SLC4A2, MMP9, BLID, TAS2R13, CACNB2, SLC2A13, ZBTB18, SAMD4B, FUT7, CA2, MARVELD3, MATN4, SCGB1D1, FRZB, NPY5R, GDAP1L1, ARMCX1, CALD1, SCN7A, ADM, RGMA, PRICKLE1, TNXB, OXGR1, CDH18, RABL6, PRAMEF17, NPFFR2, CARD18, FAM162B, NT5C1B, HIGD1B, FUT6, PCK1, PPDPFL, PMAIP1, RGS11, AMPD3, C1QB, PNP, MAP9, HOPX, STYK1, KCNJ5, RSPH10B, RNASEH2A, RAPGEF3, VIM, DLGAP5, DCLK1, U2AF1L4, REM2, KCND3, TMEM270, ICA1L, BTN2A2, ZNF853, CENPN, PAICS, FLRT2, ITIH6, PSAT1, OTUD5, ALKAL1, ECRG4, CCNB2, SHMT2, LTBP4, TICRR, NFIX, ATP6V0D2, BIRC3, DACT3, MMP10, PHKA1, CHRNE, KCNA6, CEP152, CLDN7, DNAJC22, FOXO4, ETV1, BDNF, USP54, GPR141, SLITRK5, RFC5, MATN2, SP2, RAMP1, AGTR1, NPL, POTEB3, NUF2, TFF3, CARMIL1, KLK12, RIT2, RFLNA, KLHL3, GDNF, ANLN, ITGA8, LCT, FAM90A1, ZNF23, APOBEC3B, CHAF1A, HEATR9, CIMIP1, PLXNA4, ABI3BP, OR4K1, SLC36A2, KLK15, LTB, OCIAD2, SERPINF1, KRTAP9-8, DEFA6, OR6K2, RAD51B, LBX1, SAFB, MMP21, TROAP, TNFRSF21, ACOX2, MCM5, MSC, ARL11, TPX2, CLDN1, SHC3, KRT18, HLF, FAM110A, CLU, CNTN6, CD300A, EGFL7, SLFNL1, ADGB, NUP155, KRTAP13-1, FUT9, RAB3IP, MASP1, CBX7, LRRC17, PGLYRP3, PDZRN3, IGF2, CYP4F22, CFAP43, ECM2, UNC93A, FGF9, ZWILCH, MMP12, IFI6, ADCY1, CHLSN, SLC2A1, WDR25, GLT1D1, SLC15A1, CDK13, KIR2DS1, HILPDA, GLRA1, SEMA7A, CDK1, BST2, FGA, CBLN2, MMACHC, EML6, DRC2, MRO, ARC, C8orf34, CCDC8, TLR6, FCGBP, OR7D2, DNAI4, ERBB2, SPRY3, CLEC3B, LAMC2, UBALD2, CCR7, GRK1, KIF2A, SHANK3, EMP1, TNS2, TUBA1C, PCYT1B, ADRA1B, KANK2, RCC2, MYO15B, ROBO2, MYO1B, EYA1, GFRA2, GADD45G, SDC1, S100P, DERL1, SFRP4, PRR15, GAL3ST4, PHC2, RPS6KA6, IFNA21, UST, RFX1, KCNF1, AOC1, NDC80, SCGB3A1, SORBS2, ACTG2, SLC38A11, PCOLCE, H3C2, ANTXR2, ALDH1A1, NFKBIB, GALNT3, ZNF175, EDN2, ACSS3, ADAT1, CENPK, TYW3, PLEKHG4B, SGCE, GGH, SOX10, TNFAIP2, ARMH3, OTUD1, KMT5A, ARMC8, CDC45, MTRF1L, FAM149B1, MAL, CARMIL2, NCBP2, BPIFB3, RANBP1, ESR1, SLC9A1, TENM3, ARMH4, TGM2, SLC6A3, FRRS1L, MICU3, TMEM47, BBC3, LCA5L, HTR2C, TNRC18, SCO2, ADAMDEC1, PPT1, PRKAR2B, SLC20A1, MUSTN1, NCAM1, RECK, CCDC74B, LRTM2, LTBP1, HAVCR2, NPAS1, PIM2, NDN, ERCC2, MAN2C1, OR1L4, NXPH3, ZNF704, MCM10, CNRIP1, SPAG5, IFI27, ADAM20, FOXF1, DST, TRIM7, SOCS7, C6orf58, LGR5, HLX, MAB21L2, ST8SIA4, MFSD6L, CDK18, GNG11, SQOR, GLI1, SKA3, CKS1B, CLBA1, BID, MEI1, SDC4, C2, GALNT16, CACNG2, CLDN2, KCNA7, ADAM8, FUBP1, H2AC18, TNFSF10, CD70, TMEM202, PDZRN4, DNALI1, BCAS3, KIF5C, COTL1, LYLDT1, PMEL, SEZ6, ZNF135, PMP2, KIF4A, ZEB2, RACGAP1, COL8A1, NAXD, ATP1B1, HSPB8, ADRA2C, PPME1, ZC3H8, DBT, KCNN3, IRF6, DPY19L2, TOP2A, GULP1, CPA4, FAM110D, HPCA, KAZALD1, TEKT3, IGFBP4, ADAMTS5, CCL18, PLAU, CHST8, PARP9, GABRG2, CDK5R1, ACP3, BPNT1, FMOD, AVPR1A, MBD2, RYR3, GMPS, RAB17, PRUNE2, SAMD9L, NPY, TEX28, KCNA5, HSPB7, GINS2, CTNNA2, NFE2L3, FGF13, TAFA5, ERICH3, RAB4B, GABRP, SRMS, PRKDC, GIPC2, ATP2A1, ADRA1A, EPHA3, WDR19, SCGB2A1, TCEAL1, HK2, CRACD, SPRY2, DTX1, KRTAP4-8, CYTIP, ZNF280D, NKX6-2, FAM24A, KNG1, CILP, NUP107, VPS29, RAN, CACNG5, TYRP1, BNC2, VGLL3, FANCE, CYP4F11, CCDC121, HLA-F, KNTC1, PRL, UBE2A, LMNB1, AFF3, TPM1, NAMPT, FIRRM, TCEAL2, LHFPL6, MCM4, DIO3, CCL19, PCSK9, ISOC1, TEX26, CXCL12, PAQR9, CCNE1, GSTM3, HSPA1A, PTTG1, HMCN1, RELN, CRYBB1, PRSS37, CDH3, INHBB, RUNX1T1, NAP1L3, ABHD2, MLXIPL, PTAFR, NRG2, KRTCAP3, KRTAP13-2, DNAAF3, TSPYL5, PARVA, NKPD1, CCDC187, CCDC102B, TTI1, PLEKHS1, MAPK8IP1, MBLAC2, GATC, CFAP410, C3orf49, IFT80, LOXL4, SLC31A2, TFRC, STAT1, ADRA2A, FHL1, CDT1, PRC1, MLLT6, UBE2I, ZFP41, NIBAN3, PAX7, FGF2, FAAP24, MCM3, AMY1C, POLQ, LAP3, NEFM, COL21A1, BTBD8, KIF2C, PMP22, MRGPRF, MCM7, DNAJC28, CXCL13, TMCC2, RLN1, RAB3C, SEMA3D, LYPD1, MTHFD1, PLEKHA5, PTGDS, KRT4, PLOD2, ADGRA2, GATA1, ZNF76, H2AZ2, PLCXD3, MXRA7, ITIH5, VIPR1, GALNT17, CHD2, TRIB3, SYTL4, CBX3, PIMREG, TMEM169, SAMD9, TAGAP, H2AC8, HSPA12A, CYP1B1, ADGRE1, LIG1, ZNF683, GK, CLIC5, OIP5, NSD2, IQSEC3, CTSK, PLPP3, NR2C2AP, IL23A, CCN5, TLR2, CDH7, H2BC13, TMEM204, ITGA2, DUSP7, GRM5, IGFBP5, SOX17, FERMT1, DNAJC9, LCN12, BIRC5, MSX1, GPD2, PDGFRL, VRK1, RGS1, ECT2, KIFC1
